Paper: PMC11181305
Gene lists read by software from the paper's tables and supplementary files (Rummagene). Names were converted to human gene symbols, whatever the organism studied; row order is not kept.

Column: DataSheet2.docx-2-Gene
Genes (22): ACAN, BGLAP, BMP4, FABP4, FGF10, FOS, IBSP, IGFBP3, IGFBP7, KRT1, KRT15, LEP, LMX1B, LPL, MSX1, MSX2, RUNX2, SLC2A4, SOX9, SPP1, TBX5, WNT6
